Paper: PMC8298890
Source: Rummagene, which extracts columns of genes from supplementary tables. Genes are given as human symbols even where the study used another organism, and not in the table's order.

Column: JEV2-10-e12128-s002.xlsx-Plasma_proteins_updated-Unnamed_1
Caption: the IGLV and IGKV light chains identified in the dataset from this study (Table **S3**)  Supplementary information  Click here for additional data file
Genes (40): A2M, ALB, APOA1, APOA2, APOA5, APOB, APOC1, APOC2, APOC3, APOC4, APOD, APOE, APOF, APOH, C1QA, C1QB, C1QC, C2, C3, C4A, C5, C6, C7, C8A, C9, CFB, CP, CRP, FGA, HBG1, HP, LPA, ORM1, ORM2, PLG, RBP4, SERPINA7, SERPING1, TF, TTR

Column: JEV2-10-e12128-s004.xlsx-Sheet1-Unnamed_1
Caption: 2018, http://microvesicles.org, and proteins were limited to Homo Sapiens. For vesicle‐related GO list (Table **S2**)  Supplementary information  Click here for additional data file
Genes (1688): A1BG, A2M, AAK1, ABCA1, ABCA12, ABCA13, ABCA3, ABCB4, ABCC11, ABCC4, ABHD2, ACAA1, ACLY, ACP3, ACR, ACRBP, ACRV1, ACTG1, ACTN1, ACTN2, ACTN4, ACTR10, ACTR1A, ACTR1B, ACTR2, ADA, ADA2, ADAM10, ADAM15, ADAM8, ADCY8, ADGRE3, ADGRE5, ADGRG3, ADRB2, AFTPH, AGA, AGL, AGPAT2, AGTRAP, AHNAK2, AHSG, AKAP3, AKTIP, ALAD, ALB, ALDH3B1, ALDOA, ALDOC, ALOX5, AMBRA1, AMELX, AMN, AMOT, AMPD3, AMPH, ANGPTL6, ANKRD27, ANO6, ANPEP, ANXA1, ANXA11, ANXA2, ANXA3, ANXA4, ANXA7, AOC1, AP1AR, AP1B1, AP1G1, AP1G2, AP1M1, AP1M2, AP1S1, AP1S2, AP1S3, AP2A1, AP2A2, AP2B1, AP2M1, AP2S1, AP3B1, AP3B2, AP3M1, AP3M2, AP3S1, AP3S2, APAF1, APBA1, APBA2, APEH, APH1A, APH1B, APLP2, APOA1, APOB, APOE, APOH, APOOL, APP, APPBP2, APPL1, APPL2, APRT, AQP11, AQP2, AQP5, AQP6, AQP7, ARC, ARCN1, AREG, ARF1, ARF6, ARFGEF3, ARG1, ARHGAP21, ARHGAP45, ARHGAP9, ARL8A, ARMC8, ARPC5, ARRB1, ARRB2, ARSA, ARSB, ASAH1, ASPSCR1, ASTL, ASTN1, ASTN2, ATAD3B, ATG12, ATG14, ATG5, ATG7, ATP10B, ATP11A, ATP11B, ATP13A2, ATP2A2, ATP6AP2, ATP6V0A1, ATP6V0A2, ATP6V0A4, ATP6V0B, ATP6V0C, ATP6V0D1, ATP6V0D2, ATP6V0E1, ATP6V0E2, ATP6V1B1, ATP6V1D, ATP6V1E2, ATP6V1G2, ATP7A, ATP8A1, ATP8B3, ATP8B4, AVP, AVPR1A, AVPR2, AZIN2, AZU1, B2M, B4GALT1, BACE1, BACE2, BAIAP2, BAIAP2L2, BCAP31, BCL2L1, BDNF, BET1, BGN, BIN1, BIN2, BLOC1S3, BLOC1S5, BLOC1S6, BMF, BNIP1, BORCS5, BPI, BPIFA2, BRCA2, BRI3, BRSK1, BSG, BSN, BST1, BST2, BTBD8, BTC, C1QTNF5, C1orf35, C2CD5, C3, C3AR1, C5AR1, C6orf120, CA4, CAB39, CACNG2, CACNG3, CACNG4, CACNG8, CADPS, CADPS2, CALM3, CALML5, CALR, CALY, CAMK2A, CAMK2B, CAMK2D, CAMK2G, CAMKV, CAMP, CAND1, CANT1, CAP1, CAPN1, CAPN11, CAPZA3, CARTPT, CAT, CATSPER3, CATSPER4, CAV1, CAV2, CBARP, CCDC136, CCDC88A, CCT2, CCT8, CD109, CD14, CD163, CD177, CD207, CD2AP, CD300A, CD300LG, CD33, CD36, CD38, CD3D, CD3G, CD4, CD44, CD46, CD47, CD53, CD55, CD58, CD59, CD63, CD68, CD74, CD79A, CD9, CD93, CDA, CDC37L1, CDC42, CDC42EP2, CDC42EP4, CDC50A, CDK13, CDK16, CEACAM1, CEACAM3, CEACAM6, CEACAM8, CEMIP, CEP131, CEP290, CFAP65, CFD, CFP, CFTR, CHGA, CHGB, CHI3L1, CHIT1, CHMP1A, CHMP1B, CHMP2A, CHMP2B, CHMP3, CHMP4A, CHMP4B, CHMP4C, CHMP5, CHMP6, CHMP7, CHP1, CHRM2, CHRNB4, CKAP4, CLBA1, CLCA1, CLCN3, CLCN4, CLCN5, CLEC12A, CLEC3B, CLEC4C, CLEC4D, CLEC5A, CLIC4, CLINT1, CLIP1, CLK3, CLN3, CLRN1, CLTA, CLTB, CLTC, CLTCL1, CLU, CLVS1, CLVS2, CMA1, CMTM6, CNIH1, CNIH2, CNIH3, CNIH4, CNN2, CNST, COG1, COG2, COG3, COG4, COG5, COG6, COG7, COG8, COL1A1, COL7A1, COLEC12, COMMD3, COMMD9, COPA, COPB1, COPB2, COPE, COPG1, COPG2, COPS4, COPS5, COPZ1, COPZ2, CORO1A, COTL1, CPA3, CPE, CPLX3, CPNE1, CPNE3, CPNE6, CPPED1, CR1, CRACR2A, CRCP, CREG1, CRHBP, CRISP3, CRISPLD2, CRYZL2P-SEC16B, CSNK2A2, CSNK2B, CST3, CST7, CSTB, CTLA4, CTNNA1, CTSA, CTSB, CTSC, CTSD, CTSG, CTSH, CTSL, CTSS, CTSV, CTSW, CTSZ, CTTNBP2, CUBN, CUZD1, CXADR, CXCL1, CXCR1, CXCR2, CYB561, CYB561D2, CYB5R1, CYB5R3, CYBA, CYBB, CYFIP1, CYLC1, CYRIB, CYSTM1, DAB2, DAB2IP, DBH, DBNL, DCT, DDC, DDHD2, DDOST, DDX3X, DEFA1, DEFA1B, DEFA3, DEFA4, DEFA5, DEFB1, DEFB106A, DEFB106B, DEGS1, DENND1A, DENND1B, DENND1C, DENND4C, DERA, DGAT1, DGKI, DGKQ, DIAPH1, DIPK2A, DISC1, DISP3, DKKL1, DLD, DLG4, DMBT1, DMXL2, DNAJC13, DNAJC28, DNAJC3, DNAJC5, DNASE1L1, DNM1, DNM1L, DNM2, DOC2A, DOCK2, DOK3, DPEP3, DPP4, DPP7, DPYSL3, DRD2, DRD3, DSC1, DSG1, DSN1, DSP, DTNBP1, DVL1, DVL2, DYNC1H1, DYNC1LI1, DYNLL1, DYNLT1, DYNLT4, DYSF, EBAG9, ECE1, ECE2, ECM1, ECPAS, EDN1, EEF1A1, EEF1AKMT4-ECE2, EEF2, EGF, EGFR, EHD1, EHD2, EHD3, EHD4, EIPR1, ELANE, ENKUR, ENPP4, ENTHD1, ENTPD7, EPGN, EPN1, EPN2, EPN3, EPS15, EPX, EQTN, EREG, ERG28, ERGIC1, ERGIC2, ERGIC3, ERP29, ERP44, EVL, EXOC1, EXOC1L, EXOC2, EXOC3, EXOC3L1, EXOC3L2, EXOC3L4, EXOC4, EXOC5, EXOC6, EXOC6B, EXOC7, EXOC8, F13A1, F5, F8, FABP5, FABP9, FAF2, FAM170B, FAM3C, FASLG, FCAR, FCER1G, FCGR1A, FCGR2A, FCGR3B, FCHO1, FCHO2, FCN1, FERMT3, FFAR4, FGA, FGB, FGFR3, FGFR4, FGFRL1, FGG, FGL2, FGR, FLG2, FLNB, FLOT2, FLRT1, FMN2, FMNL1, FN1, FNDC3A, FOLR1, FOLR3, FPR1, FPR2, FRK, FRMPD3, FSTL3, FSTL4, FTH1, FTL, FUCA1, FUCA2, FURIN, FZD2, FZD4, FZD5, FZD6, GAA, GABARAPL1, GABRA1, GABRA2, GABRB2, GABRB3, GABRG2, GAD1, GAD2, GAL, GALNS, GALNT15, GARS1, GAS6, GBP1, GCA, GCG, GDE1, GDI2, GFRA1, GGA2, GGH, GHDC, GHRHR, GHRL, GIMAP5, GIP, GIPC1, GJA1, GLA, GLB1, GLIPR1, GLIPR1L1, GM2A, GMFG, GNAI3, GNAT3, GNLY, GNS, GOLGA1, GOLGA2, GOLGA3, GOLGA5, GOLGA7, GOLIM4, GOPC, GOSR1, GOSR2, GPER1, GPI, GPNMB, GPR107, GPR143, GPR161, GPR18, GPR84, GPRC5A, GPRC5B, GPRC5C, GRB2, GRIA1, GRIA2, GRIA3, GRIA4, GRIN1, GRIN2A, GRN, GRP, GSDMD, GSN, GSTP1, GTPBP2, GUSB, GYG1, HAP1, HAX1, HBA1, HBA2, HBB, HBEGF, HCK, HCRT, HDAC6, HEATR5A, HEATR5B, HEBP2, HEXA, HEXB, HFE, HGF, HGS, HGSNAT, HILPDA, HIP1, HIP1R, HK3, HLA-A, HLA-B, HLA-C, HLA-DPA1, HLA-DPB1, HLA-DQA1, HLA-DQA2, HLA-DQB1, HLA-DQB2, HLA-DRA, HLA-DRB1, HLA-DRB3, HLA-DRB4, HLA-DRB5, HLA-E, HLA-F, HLA-G, HMGB1, HMOX2, HOOK1, HOOK2, HOOK3, HP, HPS4, HPSE, HPX, HRG, HRNR, HSP90AA1, HSP90AB1, HSP90B1, HSPA1A, HSPA1B, HSPA6, HSPA8, HSPD1, HSPH1, HTT, HUWE1, HVCN1, HYAL2, HYAL3, HYOU1, ICA1, ICA1L, IDH1, IDUA, IER3IP1, IFNGR2, IGF1, IGF2, IGF2R, IL15RA, IL1B, IL33, IL7R, ILF2, IMPDH1, IMPDH2, INPP5B, INPP5F, INS, IQCF1, IQGAP1, IQGAP2, IQSEC1, IQUB, IRAG2, IRGM, ISLR, IST1, ITGA1, ITGA2B, ITGAL, ITGAM, ITGAV, ITGAX, ITGB2, ITGB3, ITGB5, ITIH3, ITIH4, ITPR1, ITPR2, ITPR3, ITSN1, IYD, IZUMO1, JUP, KCMF1, KCNAB2, KCNJ11, KCNJ4, KCNK9, KCNQ1, KDELR1, KDELR2, KDELR3, KIAA0319, KIAA1210, KIF16B, KIF1A, KIF1B, KIF5B, KIFC3, KIRREL3, KIT, KLHL12, KLK1, KLK10, KLK11, KLK12, KLK13, KLK14, KLK15, KLK2, KLK3, KLK4, KLK5, KLK6, KLK7, KLK8, KLK9, KNG1, KNL1, KPNB1, KRT1, KRTDAP, LACRT, LAIR1, LAMP1, LAMP2, LAMP3, LAMP5, LAMTOR1, LAMTOR2, LAMTOR3, LAPTM4B, LCN2, LDLR, LDLRAP1, LEFTY2, LGALS3, LGALS3BP, LGI3, LHFPL2, LILRA3, LILRB2, LILRB3, LMAN1, LMAN1L, LMAN2, LMAN2L, LMBRD1, LNPEP, LOXL1, LPAR1, LPAR2, LPCAT1, LRAT, LRG1, LRGUK, LRIG3, LRP1, LRP2, LRRC7, LRRK2, LTA4H, LTF, LY6G6F, LY6K, LYZ, LYZL4, LYZL6, M6PR, MAGED2, MAGT1, MALL, MALRD1, MAN2B1, MANBA, MAP6, MAPK1, MAPK14, MARCHF1, MARCHF11, MARCHF3, MARCHF8, MARCO, MCEMP1, MCFD2, MCOLN1, MCTP1, MCTP2, MDM2, MFF, MGAM, MGST1, MIF, MLEC, MME, MMP25, MMP8, MMP9, MMRN1, MNDA, MORN2, MOSPD2, MOXD1, MPEG1, MPO, MREG, MROH2B, MS4A3, MSR1, MT3, MTMR2, MTOR, MTSS1, MVB12A, MVB12B, MVP, MYO1C, MYO1E, MYO5A, MYO5B, MYO6, MYOF, MYRIP, NAPRT, NAPSA, NBAS, NBEAL2, NCALD, NCF1, NCF2, NCF4, NCK1, NCK2, NCKAP1L, NCS1, NCSTN, NDEL1, NDFIP2, NDUFC2, NECAP1, NECAP2, NEDD4L, NEU1, NFAM1, NFASC, NFKB1, NGF, NHLRC2, NHLRC3, NIT2, NKD2, NLGN3, NME2, NMNAT2, NOD2, NOS1, NOS2, NOS3, NOSTRIN, NOTCH1, NPC1L1, NPC2, NPPC, NPTX1, NPY, NRAS, NRGN, NRSN1, NRSN2, NSG1, NSG2, NTF3, NTF4, NTS, NUDT1, NUMB, OCA2, OCLN, OCRL, OLA1, OLFM4, OLR1, OPRD1, ORM1, ORM2, ORMDL3, OSCAR, OSTF1, OTOF, OVGP1, OXT, P2RX1, PA2G4, PACS1, PACSIN1, PACSIN2, PADI2, PAFAH1B2, PAM, PATE4, PCDH7, PCSK1, PCSK1N, PCSK2, PCSK4, PCSK5, PCSK9, PCYOX1L, PDAP1, PDCD6, PDE4B, PDE6D, PDGFA, PDGFB, PDIA3, PDXK, PECAM1, PEF1, PENK, PF4, PFKL, PGA3, PGA4, PGA5, PGAM1, PGLYRP1, PGM1, PGM2, PGRMC1, PHACTR2, PHAF1, PHETA1, PHETA2, PI4K2A, PICALM, PICK1, PIGR, PIK3C2A, PIK3C2B, PIK3C3, PIK3R4, PIKFYVE, PIP4P1, PIP4P2, PITPNM3, PKD2, PKM, PKP1, PLA1A, PLA2G10, PLA2G1B, PLA2G2A, PLA2G5, PLAC8, PLAT, PLAU, PLAUR, PLD1, PLD4, PLEKHF2, PLEKHG5, PLEKHO2, PLG, PLIN3, PMEL, PNP, POMC, POMT1, PPBP, PPFIA3, PPIA, PPIE, PPT1, PRCP, PRDX4, PRDX6, PRG2, PRG3, PRKACA, PRKAR1A, PRKAR1B, PRKCD, PROS1, PRRT2, PRSS2, PRSS3, PRSS37, PRSS55, PRSS57, PRSS58, PRTN3, PSAP, PSEN1, PSEN2, PSMA2, PSMA5, PSMB1, PSMB7, PSMC2, PSMC3, PSMD1, PSMD11, PSMD12, PSMD13, PSMD14, PSMD2, PSMD3, PSMD6, PSMD7, PTAFR, PTCH1, PTGES2, PTPN6, PTPRB, PTPRC, PTPRJ, PTPRN, PTPRN2, PTPRS, PTX3, PYCARD, PYGB, PYGL, QPCT, QSOX1, RAB10, RAB11A, RAB11B, RAB11FIP1, RAB11FIP2, RAB11FIP3, RAB11FIP4, RAB11FIP5, RAB12, RAB13, RAB14, RAB15, RAB17, RAB18, RAB1A, RAB1B, RAB20, RAB21, RAB22A, RAB23, RAB24, RAB26, RAB27A, RAB27B, RAB31, RAB32, RAB34, RAB35, RAB37, RAB38, RAB39A, RAB39B, RAB3A, RAB3B, RAB3C, RAB3D, RAB3IL1, RAB3IP, RAB40A, RAB40AL, RAB40B, RAB40C, RAB43, RAB44, RAB4A, RAB4B, RAB5A, RAB5B, RAB5C, RAB6A, RAB7A, RAB7B, RAB8A, RAB8B, RAB9A, RAB9B, RABAC1, RABEP1, RABEPK, RAC1, RAC2, RACGAP1, RALA, RAP1A, RAP1B, RAP2B, RAP2C, RAPGEF1, RAPGEF2, RAPGEF6, RARRES2, RASSF9, RCBTB2, REEP6, REG1A, RETN, RGS19, RHBG, RHOA, RHOF, RHOG, RILP, RINT1, RIPOR1, RNASE2, RNASE3, RNASET2, RND2, RNF112, RNF144A, RNF215, RNPEP, ROCK1, ROGDI, ROR2, RPH3A, RPH3AL, RPS27A, RYR1, RYR2, RYR3, S100A11, S100A12, S100A7, S100A8, S100A9, S100P, SAA1, SAR1A, SAR1B, SAYSD1, SCAMP1, SCAMP2, SCAMP5, SCAP, SCARB1, SCARB2, SCARF1, SCCPDH, SCFD2, SCG2, SCG3, SCG5, SCGB1A1, SCGB3A2, SCGN, SCIMP, SCNN1A, SCNN1B, SCYL1, SCYL2, SDCBP, SEC13, SEC16A, SEC16B, SEC22B, SEC23A, SEC23B, SEC23IP, SEC24A, SEC24B, SEC24C, SEC24D, SEC31A, SEC31B, SELENOP, SELL, SELP, SEMA4C, SEPTIN1, SEPTIN2, SEPTIN4, SEPTIN5, SEPTIN6, SEPTIN8, SERPINA1, SERPINA3, SERPINA4, SERPINA5, SERPINB1, SERPINB10, SERPINB12, SERPINB3, SERPINB6, SERPINE1, SERPINE2, SERPINF2, SERPING1, SERPINI1, SFTA2, SFTPA1, SFTPA2, SFTPB, SFTPC, SFTPD, SGIP1, SGSM1, SGTA, SH3BP1, SH3BP4, SH3BP5, SH3GL2, SH3GL3, SH3KBP1, SIGLEC14, SIGLEC5, SIGLEC9, SIPA1, SIRPA, SIRPB1, SKIL, SLC11A1, SLC12A2, SLC15A4, SLC17A5, SLC17A6, SLC17A7, SLC17A8, SLC18A1, SLC18A2, SLC18A3, SLC26A6, SLC27A2, SLC28A2, SLC2A3, SLC2A4, SLC2A5, SLC2A8, SLC30A3, SLC30A5, SLC30A8, SLC32A1, SLC40A1, SLC44A2, SLC45A2, SLC4A11, SLC4A8, SLC5A6, SLC6A17, SLC6A5, SLC6A9, SLC75A1, SLC9B2, SLCO4C1, SLIRP, SLPI, SMAGP, SMO, SMPD1, SNAP23, SNAP25, SNAP29, SNAP47, SNAP91, SNAPIN, SNCA, SNCAIP, SNF8, SNTB2, SNX10, SNX15, SNX17, SNX18, SNX19, SNX21, SNX22, SNX24, SNX3, SNX33, SNX5, SNX7, SNX9, SOD1, SORCS2, SORL1, SORT1, SPACA1, SPACA3, SPACA4, SPACA7, SPACA9, SPAG8, SPAG9, SPARC, SPESP1, SPG21, SPHK1, SPINK2, SPINK5, SPIRE1, SPIRE2, SPP2, SPRED2, SPTAN1, SPX, SREBF1, SREBF2, SRGAP2, SRGN, SRI, SRP14, SSPN, STAB1, STAB2, STAM, STAM2, STBD1, STEAP2, STEAP3, STING1, STK10, STK11IP, STK26, STK31, STOM, STON1, STON2, STX10, STX11, STX12, STX16, STX17, STX19, STX1A, STX1B, STX2, STX3, STX4, STX5, STX6, STX7, STX8, STXBP1, STXBP2, STXBP3, STXBP4, STXBP5, STXBP5L, STXBP6, SURF4, SV2A, SV2B, SV2C, SVIP, SVOP, SYCN, SYK, SYN1, SYN2, SYN3, SYNGR1, SYNGR2, SYNGR3, SYNGR4, SYNJ1, SYNPO2, SYNPR, SYNRG, SYP, SYPL1, SYPL2, SYT1, SYT10, SYT11, SYT12, SYT13, SYT15, SYT17, SYT2, SYT3, SYT4, SYT5, SYT6, SYT7, SYT8, SYT9, SYTL1, SYTL2, SYTL3, SYTL4, SYTL5, TAOK2, TAP1, TAP2, TAPBP, TARM1, TBC1D10C, TBC1D21, TBC1D24, TBC1D5, TBXA2R, TCIRG1, TCN1, TCP1, TCP11, TCP11X1, TEKT3, TEPSIN, TEX101, TEX22, TEX261, TEX264, TF, TFF3, TFRC, TGFA, TGFB1, TGFB2, TGFB3, TGFBRAP1, TGOLN2, TH, THBS1, THBS2, TICAM2, TIMP1, TIMP2, TIMP3, TIRAP, TLR1, TLR2, TLR6, TLR7, TLR9, TMBIM1, TMC6, TMED1, TMED10, TMED2, TMED3, TMED4, TMED5, TMED6, TMED7, TMED9, TMEM115, TMEM163, TMEM168, TMEM179B, TMEM184A, TMEM187, TMEM190, TMEM225, TMEM230, TMEM63A, TMEM67, TMEM95, TMPRSS4, TMSB4X, TMT1A, TMX3, TNFAIP2, TNFAIP6, TNFRSF1B, TNK2, TOLLIP, TOM1, TOR1A, TOR4A, TPRG1L, TPT1, TRAF2, TRAPPC1, TRAPPC10, TRAPPC11, TRAPPC12, TRAPPC2, TRAPPC2B, TRAPPC2L, TRAPPC3, TRAPPC3L, TRAPPC4, TRAPPC5, TRAPPC6A, TRAPPC6B, TRAPPC8, TRAPPC9, TRARG1, TREML1, TRH, TRIM36, TRIM72, TRIM9, TRIP11, TRPM2, TSG101, TSPAN14, TSSK1B, TSSK2, TSSK4, TTR, TUBB, TUBB4B, TXNDC5, TXNDC8, TYR, TYROBP, TYRP1, UBA52, UBAP1, UBAP1L, UBB, UBC, UBR4, ULK2, UNC13A, UNC13B, UNC13C, UNC13D, UNC93B1, USE1, USO1, UVRAG, VAMP1, VAMP2, VAMP3, VAMP4, VAMP5, VAMP7, VAMP8, VANGL2, VAPA, VAT1, VCL, VCP, VDAC1, VDAC2, VEGFA, VEGFB, VEGFC, VEGFD, VEZT, VGF, VIM, VMA12, VMA21, VMA22, VNN1, VOPP1, VPS11, VPS13A, VPS13C, VPS16, VPS18, VPS25, VPS26B, VPS28, VPS33A, VPS33B, VPS35L, VPS36, VPS37A, VPS37B, VPS37C, VPS37D, VPS39, VPS41, VPS45, VPS51, VPS52, VPS53, VPS54, VPS8, VTA1, VTI1A, VTI1B, VWF, WAS, WASHC1, WASL, WDR7, WFS1, WHAMM, WIPI1, WLS, WNT1, WNT3, WNT3A, WNT4, WNT5A, WNT5B, WNT6, WNT7A, WNT7B, XRCC5, XRCC6, YIF1A, YIF1B, YIPF1, YIPF2, YIPF3, YIPF5, YIPF6, YKT6, YPEL5, ZDHHC13, ZDHHC17, ZDHHC5, ZDHHC8, ZG16, ZNRF1, ZNRF2, ZP2, ZPBP, ZPBP2, ZPLD1, ZW10, ZYX

Column: JEV2-10-e12128-s001.xlsx-Sheet1-Unnamed_1
Caption: were matched with dataset from this study. For the Vesiclepedia top 100 list (Table **S1**)  Supplementary information  Click here for additional data file
Genes (100): A2M, ACLY, ACTB, ACTN1, ACTN4, AHCY, ALB, ALDOA, ANXA1, ANXA11, ANXA2, ANXA5, ANXA6, ANXA7, ATP1A1, BSG, C3, CAP1, CCT2, CCT3, CCT4, CCT6A, CCT8, CD63, CD81, CD9, CDC42, CFL1, CLIC1, CLTC, EEF1A1, EEF2, EIF4A1, ENO1, EZR, FASN, FLNA, FLOT1, FN1, GAPDH, GDI2, GNAI2, GNAS, GNB1, GNB2, GPI, GSN, H4C1, H4C11, H4C12, H4C16, H4C2, H4C4, H4C6, H4C8, H4C9, HSP90AA1, HSP90AB1, HSPA5, HSPA8, IQGAP1, ITGB1, KPNB1, KRT1, KRT10, LDHA, LDHB, LGALS3BP, MSN, MYH9, PDCD6IP, PFN1, PGK1, PKM, PPIA, PRDX1, PRDX2, RAB10, RAB5C, RAB7A, RAC1, RALA, RAN, RAP1B, RHOA, SDCBP, SLC3A2, TCP1, TFRC, TLN1, TPI1, TSG101, TUBB4B, UBA1, VCP, YWHAB, YWHAE, YWHAG, YWHAQ, YWHAZ
